Source: Rummagene, which extracts columns of genes from supplementary tables. Genes are given as human symbols even where the study used another organism, and not in the table's order.

Genes (15): PSMD1, RPS13, RPS15, RPS16, RPS17, RPS18, RPS19, RPS20, RPS21, RPS23, RPS24, RPS25, RPS26, RPS27, RPS5
Column: 12940_2022_860_MOESM1_ESM.xlsx-Content-Table_of_Content
Caption: We evaluated the association between pesticide excretion and the composition of the faecal microbiome (**Supplemental Excel Tables**)  Additional file 1

Paper: PMC9063241
